Paper: PMC4055660
Source: Rummagene, which extracts columns of genes from supplementary tables. Genes are given as human symbols even where the study used another organism, and not in the table's order.

Column: MI2014-170381.nxml--Chemokine_receptor
Caption: specificity of each chemokine is determined by the expression pattern of its cognate receptor (**Table 1**)  The human chemokine systemLeukocytesCXCR1CXCR2CXCR3CXCR4CXCR5CXCR6CXCR7 (ACKR3)UnknownCCR1CCR2CCR3CCR4CCR5CCR6CCR7CCR8CCR9CCR10CX3CR1XCR1MiscellaneousDuffy antigen (ACKR1)D6 (ACKR2)CCRRL1 (ACKR4)
Genes (18): CCR1, CCR10, CCR2, CCR3, CCR4, CCR5, CCR6, CCR7, CCR8, CCR9, CX3CR1, CXCR1, CXCR2, CXCR3, CXCR4, CXCR5, CXCR6, XCR1
